Paper: PMC5751811
Gene lists read by software from the paper's tables and supplementary files (Rummagene). Names were converted to human gene symbols, whatever the organism studied; row order is not kept.

Column: 12885_2017_3976_MOESM7_ESM.xls-deletions-Symbol; 12885_2017_3976_MOESM4_ESM.xls-deletions-Symbol
Caption: for GS and PGA based on the 1668 previously identified events. A total of **7**  Significant CNAs identified by logistic regression analysis accounting for genomic instability as confounding factor in the TCGA dataset. Columns contain: Symbol – official gene symbol, Chromosome / Start / End – genomic coordinates of gene locus, p-alue / FDR – p-value of logistic regression before and after correction for multiple tests via FDR, odds ratio / 95% CI – odds ratio and 95% confidence interval based on logistic regression. Deletions and amplifications are presented in the same format and listed separately. All entries are sorted by genomic location. (XLS 266 kb)
Genes (1042): PSD3, DCTN6, MCPH1, NEURL4, WDR7, RRAD, DEFB130A, WRAP53, MSRA, OSGIN1, GAN, MAPK4, SRSF12, VWA8, CDH16, PINX1, BRF2, SERPINB2, LPAR6, NEK3, AKIRIN2, MBP, MBD1, PARD6A, MT1E, GALR1, NQO1, KIFC3, ELP3, DYNAP, CDH3, ZMAT4, DYNC1LI2, NUTF2, CEP162, CHST6, FGFR1, SLC39A14, FOXO1, WSCD1, ARHGEF10, ALOX15B, FOXL1, BLK, CLDN7, SPEM1, DEFA5, PSMG1, SLC35G6, PRSS35, PTGR3, BACH2, BMP1, SCO1, TXNL4A, PPIL6, ATP6V0D1, EIF5A, HPR, HES7, TPT1, DRC7, CTDNEP1, LHFPL6, SLC16A10, PLEKHG4, DEFB134, MIER3, RNGTT, DEFA1B, ST3GAL2, UFL1, DHODH, SERPINB5, PSTPIP2, MT4, DSE, NDRG4, PLCG2, FUT9, ERI1, XKR5, LONRF1, SMPD2, EDC4, ZNF705G, NEK5, CBLN2, NUP93, MANEA, GPALPP1, ZNF821, PHLPP2, NUFIP1, KPNA5, CDYL2, GSE1, PKD1L3, SYCE1L, RNF222, RAX, DHRS12, REV3L, PSMB10, THAP11, CFDP1, CD226, LCP1, MYO5B, OGFOD1, CBFA2T3, SNAI3, SLC25A37, TMEM170A, TDRP, DEFB135, LYRM2, NT5E, ASGR1, VPS36, DGKH, LACC1, CYSLTR2, ALG11, BIN3, DPYSL2, ZC3H13, TMEM95, HMGN1, CBY2, CDK10, ADGRG5, UFM1, TSHZ1, TNFRSF10D, RHOBTB2, MT1A, DUS2, ZNF778, TSPYL1, DMTN, DSEL, CFAP206, ST8SIA3, FYN, ZNF23, TRADD, CIAO2B, PIK3R5, CHRNB1, TCF25, PRR20D, HTRA4, GFRA2, ADAM32, NUDT21, ETS2, FAM162B, ERLIN2, C8orf48, B3GNT9, LZTS1, PIBF1, BOD1L2, SFTPC, KDM6B, CDH19, WDFY2, SF3B3, SLC7A6OS, ZCCHC14, CTSB, C16orf95, DEFB103B, MDN1, CHD3, ATP1B2, POFUT3, RANBP10, ENKD1, MVD, HSDL1, RFX6, WWP2, CDKN1B, NKX6-3, NKX3-1, NFAT5, SLC12A3, TTI2, CIAPIN1, MAP3K7, COL10A1, DEFB4B, SLC16A11, ARHGEF15, POU3F2, GATA4, SLC14A2, LRRC36, ASGR2, CTU2, RPF2, SNTB2, CETP, PRR20C, ADPRM, DEFB104A, ZDHHC2, PLAT, CCDC25, ELMO3, SGCZ, VPS37A, PPP2R2A, LOC728392, AURKB, ORC3, VPS4A, DEFB103A, MAP1LC3B, MARVELD3, MT1F, HERPUD1, MBTPS1, HSF4, FBXO39, KCNAB3, KCNG2, PDSS2, KCTD11, ZNF532, LEPROTL1, CDH11, WDR59, SCARA3, NARS1, ADGRA2, DNAJC15, ESCO2, SPAG11B, SH2D4A, DOP1A, RGCC, PHYHIP, SLC12A4, PPP3CC, BRWD1, BCL2, ZBTB7C, ATXN1L, PRR20A, BORCS5, DDX47, GLP2R, MTUS1, RPL13, PCM1, C16orf46, USP10, SESN1, EGR3, SERPINB10, TNFRSF10A, SPIRE2, GCSH, LIPK, KLLN, ADGRG3, C18orf54, TM2D2, ASAH1, WBP4, CES3, CASP8AP2, RSPRY1, TNKS, AGRP, WWOX, ADAM7, SLC7A2, DYM, NEDD4L, FGF11, KIAA0753, MSR1, ZNF236, ITM2B, CDH13, RNF166, GAS7, LMAN1, SIGLEC15, BCL2L14, CHMP7, TANGO6, SARAF, HGSNAT, SLC38A7, RNLS, PM20D2, CTIF, FBXL8, EPSTI1, SPRYD7, NLRP1, CDH20, KLRC2, DUSP26, FBXO31, TMEM88, RFPL4B, STOML3, RTTN, KBTBD7, GSR, EXOC3L1, USP43, HSD11B2, CHMP1A, IRF8, SERPINB4, MYH1, DCC, TMED6, ADAM18, PGM3, ACD, NRN1L, GOPC, TEKT1, KATNB1, POSTN, FBXO15, SLC2A4, CLEC18B, DDHD2, NEIL2, CDT1, RANGRF, MC1R, KLF5, C8orf58, SLC20A2, CKLF, GABARAPL2, DDX19B, CLU, SERPINB12, NIP7, DPEP3, DSCAM, SLC66A2, SETDB2, EXOSC6, CCBE1, PRAG1, FAM216B, SERPINB11, FHIP2B, XPO7, DERL2, VPS9D1, DHX33, DNAH2, TNFRSF11A, CRISPLD2, ATP5F1A, FNTA, KPNA3, ADGRG1, PBK, EFNB3, CLEC10A, TCIM, CENPN, ERICH1, ADAMTS18, ALPK2, FAM90A7, RUBCNL, DEFB4A, UBE2J1, IER3IP1, USP17L2, EBF2, MTRF1, TRIM35, MFHAS1, FOXC2, LIPN, RSPH4A, MYH2, PIRT, KBTBD6, KAT6A, SDR42E1, OLFM4, IRX5, TRMT9B, MPHOSPH6, DEFB105A, BCO1, JPH3, CTC1, TXNDC17, GPRC6A, TP53, DEFB106A, CARMIL2, PRSS55, OR4F21, TMPRSS2, COTL1, TPPP3, AMFR, CIBAR2, APRT, BORCS6, MTSS2, ENOX1, SUGT1, EPHX2, DEFB107B, NRG1, COG8, CPNE2, STARD6, TNFSF11, CNTROB, CA7, CYB5A, NUS1, CXXC1, DPEP2, NT5DC1, E2F4, SALL3, GABRR1, IDO1, UBXN8, PER1, PCP4, XKR6, ZFP90, MLKL, DEFB107A, HMSD, SERPINB7, CLN8, RIPOR1, CREBL2, GINS4, LRP6, IDO2, SLC9A5, PNRC1, TXNL1, HP, LDHD, TCF4, ZFP1, MLYCD, CDADC1, PMAIP1, IRX6, GFOD2, ALOX12, GLG1, ZFPM1, ZNRF1, PRDM7, PRMT7, MTHFSD, NAA16, ERICH6B, GINS2, CNOT1, CDH1, SETD9, TMEM256, RYBP, ADAM9, SMIM19, CMIP, FGF20, PSME3IP1, NDEL1, ANKRD22, ME2, CCDC70, VPS4B, NUDT18, PDLIM2, REEP4, SOX15, PLSCR3, HEBP1, LGI3, KBTBD11, ADRB3, ARL11, HAUS1, PRR20B, SLC38A8, SORBS3, TUSC3, DEFB109B, PHF11, NFATC3, SLC60A2, PFAS, PIMREG, MBOAT4, DEFA1, KLHDC4, LAMA4, ONECUT2, IGSF5, USP17L3, DEFB105B, ADNP2, DOK2, MTRES1, HSD17B2, CDH15, C6orf163, USP17L1, TNFRSF10B, CD164, CPB2, NECAB2, DUSP4, NFATC1, SERPINE3, FXR2, RELCH, DEFB136, GET1, ATMIN, WRN, CLDN23, CTDP1, ZNF292, ZNF276, TRIM13, SFRP1, ARL2BP, FA2H, SKA1, PSKH1, SNX14, SPG7, CES4A, DEFB106B, MT2A, SLC18A1, EMC8, RCVRN, GABARAP, INTS6, SLC7A5, MRAP2, RBFA, ZUP1, TMEM107, NUDT15, RNF122, SLC13A5, MANSC1, CCDC102B, ACADVL, SMPD3, PHF23, TERB1, BBS2, SHPK, TBC1D4, RNF152, FGF17, ALOX12B, CFAP53, HMBOX1, RARS2, MATCAP1, UTP4, PARD6G, DVL2, DDX19A, FCSK, DEFA3, CSNK1A1L, TMEM208, SMAD7, POMK, COG4, DNAAF1, PLPBP, CALHM4, GPAT4, MON1B, HTR2A, GPR19, SLC25A35, BEND3, MYH10, AGPAT5, ADAMDEC1, GRIK2, APOLD1, CNGB1, ZDHHC7, LIPG, AP3M2, ATAD1, YBX2, TMEM238L, INTS9, TRAF3IP2, PSMD7, MTMR7, CFAP52, PLLP, ATP6V1B2, MICAL1, CDH7, ELF1, POLR3D, RNASEK, CPLX4, VAC14, PAPSS2, TNFRSF10C, USP17L4, EIF4A1, MT1H, NETO1, RPL17, PTK2B, SOCS6, DLEU7, INTS10, SETD6, PIGN, ASH2L, SIAH3, EPHA7, CMTM4, AP1G1, STAR, C18orf32, PDF, CCL22, KIF13B, RBPMS, KRABD2, C18orf63, ADAT1, CNDP2, PPP1R3B, HAS3, MBD2, SPDYE4, UGT2B17, AIPL1, TSPYL4, SLC35A1, TACC1, GOT1L1, FREM2, PCDH17, PNOC, TBX18, CNDP1, SHBG, COQ9, EXTL3, DLGAP2, CPNE7, SPEM2, GTF2F2, BNIP3L, NLGN2, FRK, TSC22D1, ZNF705B, IKBKB, CMTM2, MAF, CHST5, ADAM2, VAMP2, CALHM5, IST1, GOT2, USP17L8, ZC3H18, GJA10, VGLL2, AKAP11, CALHM6, ELP5, BACE2, PTEN, EPG5, LIPJ, TMEM272, SPACA1, FGL1, SEC11C, FAM86B2, CGA, KARS1, IL34, RCBTB2, FAM3B, NPM2, LPL, CCDC42, ANKRD11, CENPT, PNMA2, CD68, FBXO25, GPRC5A, DLG4, ARMC2, CNMD, LSM1, ADAM28, SETBP1, FOXP1, IL17C, CTCF, TAT, SNAP91, PMFBP1, USP17L7, CES2, TUBE1, IBTK, TRAPPC2L, HSBP1L1, DEFA6, HS3ST5, PCDH8, MEAK7, C16orf86, TSNAXIP1, SLC25A30, GJB7, DIPK1C, HTR1E, ANKRD6, STAMBPL1, CEP57L1, TXNL4B, CCDC102A, DDX28, PHAF1, TRPC4, ZBTB24, ZNF703, KCTD4, PLA2G15, TRAPPC1, NAT2, SMAD2, CYB5R4, RB1, FNDC3A, PKD1L2, PCDH9, C17orf100, LIPF, PURG, CAB39L, TPBG, LCA5L, GUCY2D, SMAD9, ME1, RCBTB1, TEX15, RPL26, NUDT7, DEF8, CCDC122, ZNF407, PIEZO1, ZNF596, CDH5, RFWD3, MYH4, DHX38, RWDD1, CHTF8, UNC5D, MT1B, SMAD4, ACAP1, NLRC5, ZBTB4, FAM124A, GABRR2, NOL3, CLMB, MAK16, DYNLRB2, TERF2, FAM86B1, BCL6B, ESD, DLC1, DEFB1, ZNF19, LRCH1, SLC14A1, FAM90A10, ETV6, DPEP1, MED31, MFSD6L, MYOM2, GTF2E2, DBNDD1, SERPINB13, CALB2, SPATA2L, GPS2, RAB11FIP1, CCAR2, UTP14C, NKX2-6, FOXF1, ZNF395, NOB1, NUGGC, KCNRG, NAE1, STX8, MED4, SLC35G5, ZNF469, KCTD9, ATP2C2, SERPINB3, MC4R, MTMR9, MALT1, TAF1C, CHRNB3, DOK6, FAM229B, NHLRC3, FHOD1, MLNR, RAB27B, MT3, LCAT, CTRB2, RRAGD, BCAR1, PABPN1L, CMTR2, NAT1, CMTM3, CTRL, KCTD19, ALG5, POLR2C, PCDH20, STMN4, FHL5, VAT1L, NEFM, NTN1, ALOXE3, CMTM1, HR, KCNU1, SLC22A31, POLR2A, DIAPH3, DRC4, GALNS, ANGPT2, EXOSC8, FZD3, CLEC18C, PLPP5, MPDU1, PIWIL2, ANK1, GPRC5D, CHST4, FAM167A, CDCA2, HNRNPA1L2, MT1X, AARS1, PDP2, PEBP4, POLB, SERP2, RP1L1, DEFA4, KCNG4, DOK4, KLHL36, TRAPPC3L, ROS1, LIPM, PIK3R6, CSMD1, THSD1, DEFB104B, EIF4EBP1, POTEA, FAM184A, FOXO3, COX4I1, NSD3, CYB5B, MT1M, CTRB1, SMIM21, CX3CL1, MEX3C, SPATA33, CDH8, LOXL2, SUPT20H, FANCA, GNRH1, TUBB3, ADAD2, BEAN1, MYH3, CHRNA2, WFDC1, PPP2CB, CCDC68, MX1, PDPR, CA5A, SOX7, MYH8, EBPL, ZDHHC1, PITPNM3, MYH13, TMEM220, SYNCRIP, RWDD2A, SENP3, ATP8B1, CCL17, XAF1, SLC35F1, ZCCHC2, CMC2, SUCLA2, ESRP2, BANP, SERPINB8, DOCK5, GRP, CHRNA6, BAG4, CSGALNACT1, KDSR, TNFSF12, BACC1, MT1G, SCARA5, ZFHX3, TNK1, MRPS31, ZNF516, CNR1, DUSP16, TMX3, UBE3D, TNFSF13, SLC16A13, PDGFRL, ACAA2, SMIM8, KIAA0513, COG6, NEFL, HSBP1, TK2, ADRA1A, PHLPP1, CLEC3A, ATP9B, CYB5D1, POLI, CKAP2, MICU3, DCBLD1, FBXO16, TMEM102, CNOT7, TIMM21, CBFB, CNTNAP4, CLEC18A, SPAG11A, SLC25A15, C8orf74, ELAC1, RNASEH2B, SLC7A6, MIS12, MRO, ENTPD4, DHRS7C, PROSER1, KLF12, CCN6, ATP7B, GOLGA7, FECH, STC1, PRR20E, ACSF3, FDFT1, TMEM231, RIPPLY2, ZNF705D, SLITRK5, GPBP1, TERF2IP, CYBA, COG3, R3HCC1, LETM2, ARK2N, SAT2

Column: 12885_2017_3976_MOESM7_ESM.xls-amplifications-Symbol; 12885_2017_3976_MOESM4_ESM.xls-amplifications-Symbol
Genes (290): GEM, NDUFB9, CALB1, RNF139, FSBP, COL14A1, TPD52, FABP4, CYRIB, UBR5, SDC2, PTDSS1, DECR1, LRRCC1, EFR3A, LAPTM4B, POP1, IL7, ZC3H3, FBXO43, RAD54B, ANGPT1, LY6K, JPH1, ATP6V1C1, CTHRC1, NUDCD1, CCDC166, CATSPERQ, DEPTOR, ATAD2, TMEM70, CCN4, LYNX1, GML, PUF60, SCRT1, SLC10A5, PARP10, FER1L6, LRATD2, TAF2, ERICH5, LY96, UBE2W, ADGRB1, WDR97, SBSPON, ANXA13, MYC, RUNX1T1, PDP1, MRPL13, BOP1, ASAP1, GSDMC, TYW2, THEM6, SQLE, DSCC1, DCSTAMP, RIDA, RIPK2, FAM91A1, UQCRB, OXR1, SLC26A7, LY6E, CHMP4C, ZFAT, EEF1D, OR51A4, RBIS, CCNE2, YWHAZ, ENPP2, TP53INP1, PKIA, ANKRD46, TMEM67, SLC52A2, EIF3H, VPS13B, OC90, CYP11B2, CPSF1, PABPC1, TSPYL5, CDH17, ADCK5, MAL2, ZNF706, GLI4, ZC2HC1A, LRP12, PIP4P2, GDAP1, SHARPIN, FBXL6, SLC45A4, NAPRT, GPR20, SAMD12, EIF3E, FABP12, CPQ, SNTB1, SCX, HHLA1, LY6D, GSDMD, PMP2, TOP1MT, TG, KCNV1, ELOC, HGH1, PEX2, MTSS1, SLA, AARD, NCALD, MROH6, SLCO5A1, KCNQ3, TMEM64, OSR2, ZBTB10, GPAA1, RGS22, MED30, ZNF704, TNFRSF11B, KLHL38, WASHC5, FZD6, E2F5, FABP5, ESRP1, NECAB1, CA1, MRPS28, XKR9, TRIQK, INTS8, GOLGA6L6, MSC, ZFP41, RDH10, RSPO2, KCNS2, PYCR3, ADCY8, SLURP1, DPYS, UTP23, KLF10, EMC2, SULF1, SPAG1, OSGIN2, EPPK1, DPY19L4, CA13, NIPAL2, SCRIB, RAD21, PKHD1L1, POLR2K, RIMS2, BAALC, ZHX1, RBM12B, HSF1, NDRG1, SNX16, AZIN1, PLEC, VPS28, ABRA, LRRC69, ENY2, TRAPPC9, ZNF572, RPL7, ZNF696, SLC25A32, CFAP418, NTAQ1, COLEC10, ZFPM2, PTP4A3, PHF20L1, SLC39A4, DCAF13, MMP16, RHPN1, PRDM14, KCNB2, ZFAND1, SNX31, EYA1, ZNF623, CYC1, FBXO32, STK3, NBN, C8orf76, DNAAF11, COX6C, TMEM65, CYP11B1, CSMD3, LY6H, EXOSC4, ZHX2, TBC1D31, PTK2, RNF19A, DGAT1, HAS2, MTERF3, RPL30, DCAF4L2, PSCA, SPATC1, NCOA2, OTUD6B, MAFA, NSMCE2, GPIHBP1, MTDH, TMEM74, MATN2, KHDRBS3, PLEKHF2, FABP9, LACTB2, GFUS, TERF1, STMN2, CHRAC1, HEY1, DENND3, TRPS1, TRIB1, KCNK9, GRHL2, TATDN1, MROH1, SYBU, MAF1, NRBP2, SACK1H, MROH5, IMPA1, ST3GAL1, SLC30A8, TRPA1, LYPD2, ZNF16, TSNARE1, NDUFAF6, GRINA, ARC, STAU2, POU5F1B, TRHR, VIRMA, ZFHX4, PAG1, GDF6, FAM135B, EXT1, RRM2B, CNBD1, AGO2, DERL1, CIBAR1, SACK1A, TRAM1, COL22A1, TIGD5, MAPK15, ODF1, MTBP, TMEM71, OPLAH, ZNF707, EBAG9

Column: 12885_2017_3976_MOESM5_ESM.xls-amplifications-Symbol
Caption: chromosomes 8p, 10q23, 13q22, 16q23–24, 17p13, 21q22, as well as 8q24, respectively (Additional file **5**)  Gene-wise copy number alterations detected in the TCGA cohort and validated in the CPC-GENE cohort using a ≥ 30% CR/IDC threshold to stratify samples. Columns contain: Symbol – official gene symbol, Chromosome / Start / End – genomic coordinates of gene locus, FDR – Boschloo’s exact test p-value after correcting for multiple tests using the Benjamini–Hochberg procedure for specified dataset. amplifications_case – number of CR/IDC positive samples in specified dataset with an amplification spanning gene locus, amplifications_control – number of control samples in specified dataset with an amplification spanning gene locus, cases – total number of CR/IDC positive samples in specified dataset, controls – total number of control samples in specified dataset. All entries are sorted by genomic location. Deletions are presented in the same format and listed separately. (PDF 12328 kb)
Genes (257): OXR1, ODF1, HEY1, TMEM71, SULF1, ZFP41, EFR3A, PTDSS1, SPAG1, GDAP1, NIPAL2, ZNF704, BOP1, TERF1, EXT1, RDH10, GRHL2, OC90, DCSTAMP, CCDC166, EYA1, HSF1, PKHD1L1, ADCY8, FAM135B, MAL2, COL22A1, UBR5, MYC, SNTB1, SLC45A4, PTK2, CA1, CDH17, TMEM70, TYW2, LY96, XKR9, RBIS, ENPP2, PRDM14, CFAP418, ABRA, PMP2, POLR2K, CCN4, MED30, CTHRC1, CYP11B2, HHLA1, PARP10, CCNE2, UBE2W, RNF139, COX6C, CYC1, MATN2, LY6E, TNFRSF11B, INTS8, VIRMA, HAS2, LRATD2, RAD54B, ZFAND1, KLHL38, AARD, NBN, PHF20L1, DPY19L4, PLEKHF2, TPD52, CALB1, OTUD6B, ANKRD46, ANXA13, EBAG9, TATDN1, DENND3, ZFAT, OSR2, RNF19A, TMEM64, FZD6, ST3GAL1, NECAB1, SBSPON, MTSS1, GPAA1, DEPTOR, CSMD3, ZHX2, EXOSC4, ZC2HC1A, TSPYL5, SPATC1, ZNF16, FBXO32, IMPA1, TRPS1, JPH1, SACK1A, SHARPIN, POU5F1B, PEX2, PTP4A3, RIMS2, ZNF696, ASAP1, DNAAF11, LACTB2, MMP16, SACK1H, STAU2, ELOC, POP1, DCAF13, EIF3H, LRP12, FAM91A1, SAMD12, SNX31, PABPC1, MTBP, FABP12, BAALC, COL14A1, FABP5, TRIB1, EPPK1, EEF1D, GSDMD, VPS13B, PYCR3, RAD21, SCRIB, RHPN1, MSC, SYBU, CYP11B1, RGS22, AZIN1, TRIQK, RPL7, NRBP2, IL7, LYPD2, RPL30, NDRG1, CHMP4C, KCNB2, NCALD, SNX16, TOP1MT, MAPK15, DCAF4L2, NDUFB9, SQLE, LAPTM4B, RUNX1T1, ADGRB1, NSMCE2, FABP4, FBXO43, NDUFAF6, RIDA, RRM2B, TAF2, CYRIB, ZFHX4, ZBTB10, ZNF706, SLC26A7, ZNF707, ZFPM2, SLURP1, TMEM67, WDR97, GSDMC, PIP4P2, PDP1, FSBP, C8orf76, SDC2, SLC10A5, KHDRBS3, PSCA, OPLAH, UQCRB, GFUS, MAF1, STK3, TRAPPC9, LRRC69, PAG1, FER1L6, TMEM65, CPQ, COLEC10, LY6H, PUF60, TG, TSNARE1, TP53INP1, GPR20, DPYS, ZNF623, E2F5, DSCC1, TRPA1, CA13, MTDH, MRPS28, CIBAR1, TRAM1, MAFA, WASHC5, ARC, KCNQ3, GDF6, SLA, LRRCC1, CHRAC1, ZC3H3, ATP6V1C1, FABP9, UTP23, LY6D, DECR1, TIGD5, ANGPT1, NTAQ1, YWHAZ, KCNS2, PKIA, RBM12B, ESRP1, ATAD2, SLC30A8, OSGIN2, NCOA2, GML, ZHX1, MRPL13, KCNK9, RIPK2, SLC25A32, LYNX1, KLF10, THEM6, GLI4, ZNF572, GPIHBP1, DERL1, GRINA, GEM, LY6K

Column: 12885_2017_3976_MOESM5_ESM.xls-deletions-Symbol
Genes (385): PRAG1, TNKS, CPNE7, VPS37A, BORCS6, KCNU1, IGSF5, CHRNA6, MBOAT4, MTHFSD, NECAB2, EBF2, MIS12, C8orf58, RBPMS, HMGN1, CDK10, LPL, KCNG4, CTRB2, C16orf95, FOXC2, PHYHIP, CNTNAP4, SLC7A2, CENPN, NTN1, FAM167A, CYB5D1, NKX2-6, MYH1, GTF2E2, ADAM32, MAF, SLC18A1, CHRNA2, DUSP26, GATA4, GABARAPL2, FOXL1, ADAM28, DEFA6, DPEP1, CLEC18B, KCTD9, SLC38A8, TRAPPC1, KRABD2, PLPP5, GINS2, GOLGA7, TBC1D4, SDR42E1, GET1, NEFM, OSGIN1, TNFRSF10D, C8orf74, GLG1, EGR3, DEFB130A, LETM2, LONRF1, LSM1, C8orf48, RNLS, ADRB3, KDM6B, NUDT18, EIF4EBP1, KLHDC4, IRF8, NDEL1, KBTBD11, LZTS1, DOCK5, PIWIL2, SYCE1L, DNAAF1, PPP3CC, CA5A, TCIM, SOX7, LCA5L, KARS1, EFNB3, MBTPS1, TNFRSF10C, BRWD1, ADRA1A, FDFT1, LOXL2, SLC20A2, TUBB3, PSMD7, CHD3, CMC2, PRSS55, ADAT1, FAM86B1, CLU, USP17L2, HGSNAT, GAN, MLYCD, FBXO25, PNOC, NAT2, XPO7, NSD3, RP1L1, PKD1L2, FAM86B2, FHIP2B, LDHD, ADAM7, PTK2B, ZNF778, ATP6V1B2, CLDN23, DOK2, TRMT9B, TNFRSF10A, DPYSL2, FGF20, CDCA2, GUCY2D, FNTA, TRIM35, VAT1L, MAP1LC3B, FBXO16, CDYL2, EXTL3, DEFA5, FBXO31, PSMG1, ZNF703, DUSP4, RPL26, CTC1, ELP3, COTL1, IDO2, LOC728392, PSD3, GFRA2, CTSB, CCDC25, ERI1, PLCG2, KLHL36, MON1B, STAR, CLN8, STMN4, AURKB, TCF25, SGCZ, FGF17, PFAS, MAK16, GNRH1, MYH2, ADGRA2, POLB, SPG7, ADAD2, INTS10, REEP4, PIK3R5, SPDYE4, ATP1B2, HR, DLC1, ENTPD4, PDGFRL, NKX6-3, KLLN, PDLIM2, ARHGEF15, ALOX12B, PRDM7, BLK, CFDP1, VPS9D1, DYNLRB2, USP17L7, MYH4, JPH3, KAT6A, BNIP3L, XKR6, CNTROB, BCAR1, SLC35G5, ZDHHC7, PPP2CB, HSD17B2, CLMB, ADAMTS18, NUDT7, ANK1, STC1, TMEM170A, GINS4, DHRS7C, PURG, SCARA5, CHST6, MTMR9, SLC22A31, RCVRN, SFTPC, GSE1, WRN, ASH2L, NAT1, RNF122, FOXF1, SPATA2L, BAG4, RNF222, IDO1, ZMAT4, ANGPT2, BRF2, HES7, SORBS3, R3HCC1, HTRA4, UBXN8, DEFB135, ADAMDEC1, ZDHHC2, ZNF395, PPP2R2A, ERICH1, MLKL, CSMD1, DERL2, PCM1, RPL13, NUGGC, CSGALNACT1, TEX15, XKR5, DEFB1, INTS9, DRC4, SLC25A35, DNAH2, FZD3, RAB11FIP1, PLAT, ADAM9, TAF1C, EMC8, USP43, GOT1L1, CTRB1, SH2D4A, CDH13, STX8, POTEA, ZNF705D, ARHGEF10, GAS7, SLC7A5, ALOXE3, SCARA3, ATP2C2, ZNF276, MYH10, CHST5, RFWD3, RANGRF, LGI3, DCTN6, MSRA, ESCO2, TMEM88, FANCA, PNMA2, BIN3, EPHX2, NPM2, WFDC1, MFSD6L, ANKRD11, AGPAT5, TMEM231, DEFB134, MC1R, KIAA0513, CNOT7, GLP2R, PIK3R6, NEIL2, PINX1, CHMP1A, DDHD2, ERLIN2, HSBP1, MSR1, MYH8, C16orf46, TACC1, MFHAS1, ZCCHC14, DLGAP2, IKBKB, VAMP2, ZFP1, TNFRSF10B, CLEC3A, DEFB136, MTMR7, SFRP1, AP3M2, MYH13, USP10, PER1, TTI2, PBK, MYH3, DEF8, DEFA4, UNC5D, DEFA3, CHMP7, FA2H, FGFR1, GPAT4, TUSC3, ADAM2, ALOX15B, PLPBP, MTUS1, POFUT3, SPIRE2, CDH15, PEBP4, GSR, CRISPLD2, ATMIN, WDR59, POLR3D, DBNDD1, ZNRF1, CCDC42, SLC39A14, OR4F21, ASAH1, PTEN, NEFL, TM2D2, PPP1R3B, RHOBTB2, MYOM2, GCSH, ADAM18, MCPH1, LEPROTL1, ACSF3, SCO1, HMBOX1, TERF2IP, COX4I1, NKX3-1, NRG1, CHRNB3, BANP, CMIP, ZNF596, DEFA1, CIBAR2, FGL1, HSDL1, KIF13B, KCNAB3, SLC25A37, DEFA1B, BMP1, TMEM107

Column: 12885_2017_3976_MOESM3_ESM.xls-amplifications-Symbol
Caption: CR/IDC, we applied Boschloo’s exact test, independently for each gene locus in GS ≥ **3**  Gene-wise copy number alterations associated with CR/IDC growth using any CR/IDC presence for patient stratification. Columns contain: Symbol – official gene symbol, Chromosome / Start / End – genomic coordinates of gene locus, FDR – Boschloo’s exact test p-value after correcting for multiple tests using the Benjamini–Hochberg procedure. amplifications_case – number of CR/IDC positive samples with an amplification spanning gene locus, amplifications_control – number of control samples with an amplification spanning gene locus, cases – total number of CR/IDC positive samples, controls – total number of control samples. All entries are sorted by genomic location. Deletions are presented in the same format and listed separately. (XLS 226 kb)
Genes (288): NDRG1, RAD54B, SLC26A7, ZFAT, PDP1, LY6K, NSMCE2, LYNX1, MMP16, RNF19A, MED30, UTP23, TRIQK, NIPAL2, ESRP1, NRBP2, EEF1D, PTP4A3, MYC, CYC1, TSNARE1, ZNF706, FBXL6, CHRAC1, ZNF707, SPATC1, KCNS2, SLURP1, MATN2, CNBD1, ZFHX4, UBR5, KCNK9, ADGRB1, SCRT1, PKHD1L1, ZNF16, MAL2, MTDH, AARD, PLEKHF2, MTERF3, DGAT1, PKIA, RPL7, FSBP, SLC52A2, ELOC, ZNF572, STAU2, HEY1, CCNE2, XKR9, TYW2, COL22A1, GDF6, ZBTB10, TMEM65, AGO2, UQCRB, ZNF623, ENPP2, KLHL38, RSPO2, CA1, SAMD12, TRPA1, BOP1, RNF139, IL7, CA13, EBAG9, POU5F1B, PARP10, CYP11B1, FBXO32, RBIS, TG, NECAB1, IMPA1, RGS22, MAFA, GRINA, CPQ, TP53INP1, VIRMA, KCNV1, WASHC5, CYRIB, SCX, FABP9, GML, SACK1H, CYP11B2, NUDCD1, HHLA1, OTUD6B, CFAP418, OPLAH, LRRCC1, C8orf76, ZFPM2, THEM6, DECR1, TERF1, GFUS, MTSS1, RIDA, OXR1, MSC, CDH17, SDC2, GSDMD, LY6E, POP1, LACTB2, COLEC10, TMEM64, MRPS28, ZFAND1, SNX31, ZHX1, RHPN1, DSCC1, FBXO43, INTS8, DENND3, SLCO5A1, TIGD5, DPYS, WDR97, ERICH5, TSPYL5, DCSTAMP, NAPRT, JPH1, CCDC166, ANGPT1, SNTB1, EIF3H, ATP6V1C1, ENY2, MAF1, SLC25A32, CSMD3, SACK1A, GEM, NDUFAF6, UBE2W, COL14A1, FAM135B, MROH6, COX6C, STMN2, NTAQ1, PIP4P2, HAS2, E2F5, MTBP, DCAF4L2, FAM91A1, ZHX2, TRPS1, OSR2, ST3GAL1, EYA1, CPSF1, ZC3H3, DEPTOR, ABRA, ZNF704, SPAG1, ODF1, TMEM71, PABPC1, ATAD2, OC90, MAPK15, SNX16, DERL1, ARC, SQLE, PYCR3, SLC10A5, LRATD2, ZNF696, TRIB1, DPY19L4, RIPK2, SLA, YWHAZ, TMEM70, HSF1, ANKRD46, RDH10, MROH1, PTK2, SBSPON, TNFRSF11B, EPPK1, TMEM74, EFR3A, GDAP1, HGH1, DNAAF11, TATDN1, CHMP4C, KHDRBS3, PHF20L1, LY6D, FABP5, SLC39A4, GPR20, PLEC, SYBU, CALB1, RPL30, KLF10, GPAA1, SLC45A4, FZD6, LY96, PRDM14, TRHR, CATSPERQ, VPS28, CTHRC1, ZC2HC1A, RAD21, CIBAR1, ADCK5, LRP12, KCNQ3, SCRIB, TOP1MT, ZFP41, FER1L6, LYPD2, MRPL13, KCNB2, TPD52, NDUFB9, SULF1, EXT1, LRRC69, RUNX1T1, SLC30A8, PMP2, NCOA2, RIMS2, OSGIN2, LY6H, STK3, RRM2B, TAF2, TBC1D31, MROH5, FABP12, AZIN1, PAG1, NCALD, GLI4, RBM12B, TRAM1, TMEM67, VPS13B, POLR2K, GSDMC, EXOSC4, PUF60, CCN4, DCAF13, LAPTM4B, ASAP1, FABP4, SHARPIN, PSCA, ANXA13, BAALC, PTDSS1, GPIHBP1, TRAPPC9, EMC2, ADCY8, EIF3E, GRHL2, PEX2, NBN

Column: 12885_2017_3976_MOESM3_ESM.xls-deletions-Symbol
Genes (475): DEFB135, MAPK4, COG8, MBOAT4, MAK16, CRISPLD2, CHMP1A, KCNG4, ADAM7, SORBS3, MBTPS1, TNFRSF10D, SMAD7, XKR6, SMIM21, ZNRF1, C16orf95, CTIF, SLC7A6OS, KARS1, GNRH1, CMTR2, PTK2B, PMAIP1, FDFT1, ZFP1, RPL17, TRAPPC2L, CMC2, SOX7, DUSP26, ZNF236, MYO5B, POFUT3, CDH3, SLC22A31, VAC14, CLU, ZCCHC14, PABPN1L, OR4F21, ATMIN, FHIP2B, BNIP3L, ZFPM1, ALPK2, MICU3, ZBTB7C, SARAF, RNF122, TAT, SLC18A1, CDH19, CA5A, LDHD, MPHOSPH6, TCF25, SLC25A37, CDT1, COTL1, CCAR2, EBF2, KDSR, ATP8B1, TUBB3, CNTNAP4, LZTS1, TIMM21, LGI3, FGF17, CDCA2, EPHX2, CBFA2T3, NEDD4L, PLCG2, TXNL4B, NUGGC, FAM167A, MEAK7, CCDC102B, PIGN, USP17L1, CNDP1, TUSC3, POLR3D, LOXL2, TAF1C, TNFRSF10C, HES7, WDR7, SDR42E1, GALR1, ZCCHC2, AARS1, UTP4, NARS1, PHF23, BCO1, DEFB136, SNAI3, PSD3, PPP3CC, ZNF19, PSTPIP2, WFDC1, DPYSL2, CLEC18B, PRDM7, R3HCC1, KIF13B, ZNF395, SERPINB4, FOXP1, CD226, HSBP1, ZDHHC2, RTTN, DMTN, MEX3C, REEP4, ATP5F1A, MBP, ZFP90, VPS4A, KCNG2, CDK10, GALNS, EMC8, C8orf58, HMSD, ZNF705G, DYNLRB2, CALB2, COG4, WDR59, ZNF596, NFATC1, DCTN6, KLHDC4, MBD2, VPS4B, INTS10, ST3GAL2, CHTF8, TEX15, KIAA0513, GRP, CTDP1, KBTBD11, DNAAF1, DUSP4, HAUS1, LIPJ, GPR19, PPP1R3B, NUDT7, PNMA2, PPP2R2A, RNF152, C8orf74, ADAD2, RAX, APRT, IL34, CIBAR2, CLEC18A, ZDHHC7, ADAT1, SEC11C, DVL2, TRIM35, CYBA, BMP1, ZNF532, CYB5A, SKA1, PRAG1, LPL, TSHZ1, NIP7, LMAN1, SLC39A14, HPR, CENPN, ADAM28, ASGR1, C18orf32, MBD1, SERPINB11, SCARA5, NEFL, SPG7, USP17L2, MVD, DRC4, CCDC25, USP10, FBXO25, SERPINB13, DBNDD1, IL17C, CTSB, TXNL4A, KLRC2, SLC7A2, MSRA, ZNF778, MLYCD, NFAT5, CTRB2, MSR1, HSD17B2, ST8SIA3, PDGFRL, USP17L7, GINS2, ESCO2, C8orf48, SPATA33, PIWIL2, TTI2, CPLX4, RBPMS, CDH13, SERPINB8, PHYHIP, SLC35G5, ADAMTS18, VPS9D1, SCARA3, MTHFSD, SERPINB5, FGF20, PDF, MAP1LC3B, CLEC3A, COX4I1, MC4R, DDX19A, FBXO16, PDLIM2, CLN8, CBLN2, MON1B, RNF166, CMIP, DOK6, ELAC1, WWOX, FECH, DEFB134, DPEP1, ZFHX3, DLGAP2, FANCA, SGCZ, TNFRSF11A, ASAH1, CHMP7, HSDL1, RELCH, ATXN1L, C18orf63, EXTL3, ACADVL, FOXF1, DDX19B, FOXL1, ACSF3, ACAA2, ZNF705D, NAT2, SYCE1L, STARD6, C18orf54, EXOSC6, CSGALNACT1, CDYL2, ADAMDEC1, SERPINB3, SH2D4A, GLG1, PPP2CB, SLC7A6, SERPINB7, LIPG, TRMT9B, KLHL36, CDH1, HP, BIN3, DSEL, ATP2C2, HMBOX1, CHST6, MRO, CXXC1, TXNL1, NEIL2, PMFBP1, MTMR7, UBXN8, MARVELD3, DOCK5, SMAD2, CDKN1B, PARD6G, DLC1, GTF2E2, PHLPP1, FBXO15, GSR, PNOC, ZNF23, MLKL, DOK2, LEPROTL1, PTEN, EPG5, DHODH, CDH7, NUDT18, RHOBTB2, PINX1, ANKRD11, SLC7A5, ENTPD4, PIEZO1, PURG, FCSK, TMEM170A, PER1, FGL1, HNRNPA1L2, ZC3H18, RBFA, CLMB, SFTPC, USP17L4, CHST4, RPL13, SF3B3, RP1L1, NKX2-6, ERICH1, ZNF407, BANP, SPATA2L, PRSS55, DLG4, XPO7, PKD1L2, MTMR9, SMAD4, SALL3, DEF8, TERF2IP, HSBP1L1, EGR3, LONRF1, MC1R, DYM, GSE1, CDH20, HAS3, PBK, ARK2N, FA2H, USP17L3, ZNF821, ERI1, NOB1, INTS9, GFRA2, IRF8, NAT1, DYNAP, GCSH, BCAR1, BOD1L2, CHRNA2, MTUS1, NEFM, TANGO6, WRN, ATP6V1B2, TNFRSF10A, TDRP, CDH15, CHST5, ONECUT2, SERPINB10, POLI, BLK, ARHGEF10, TNKS, VPS37A, TERF2, TMED6, NPM2, RFWD3, CFAP53, CCBE1, SIGLEC15, CYB5B, ZNF469, SMPD3, GABARAPL2, ADNP2, SPIRE2, SOCS6, NETO1, ZNF276, PCM1, AP1G1, MFHAS1, BCL2, PLA2G15, SLC66A2, PEBP4, SNTB2, MYOM2, GATA4, CNOT7, FZD3, TCF4, ME2, ADRA1A, CTRB1, PRMT7, PKD1L3, MTSS2, GAN, TNFRSF10B, TMEM231, JPH3, TMX3, PTGR3, UNC5D, STC1, FBXO31, DCC, NECAB2, CLDN23, DHX38, NKX3-1, HR, CFDP1, CNDP2, ELP3, NRG1, ATP9B, ZNF516, MAF, SERPINB2, VAT1L, CTU2, NQO1, KCTD9, IST1, PSMD7, PHLPP2, MALT1, CPNE7, WWP2, KLLN, OSGIN1, CSMD1, FOXC2, IER3IP1, SERPINB12, SLC38A8, DIPK1C, C16orf46, STMN4
